Paper: PMC11642048
Source: Rummagene, which extracts columns of genes from supplementary tables. Genes are given as human symbols even where the study used another organism, and not in the table's order.

Column: ijms-25-13090.nxml-Table_3-Target
Genes (7): PTPN9 KDM3A STK26 FBXW7 CDC42 TPX2 BCL2L12
